Paper: PMC12729255
Source: Rummagene, which extracts columns of genes from supplementary tables. Genes are given as human symbols even where the study used another organism, and not in the table's order.

Column: 40164_2025_729_MOESM5_ESM.csv--Table_S3_Commonly_deregulated_differentially_expressed_genes_between_TP53wt_and_TP53mut_patient_samples_and_cell_line_models
Genes (247): ABCG1, ACTL6A, ADAM28, ADAR, ADGRG5, AKAP13, ALCAM, ANKRD33B, ANLN, ANP32A, ANXA6, APEX2, APOBEC3B, APOBEC3F, APOL3, AREG, ARG2, ARHGAP5, ARL4C, ARL6, ARPC1A, ASF1B, ATF3, AURKA, BIRC5, BMAL2, BRD2, BRMS1L, BUB1, BUB1B, BUB3, CASP6, CBX4, CCDC141, CCDC15, CCDC91, CCNB1, CCNB2, CD180, CDC20, CDC25C, CDCA8, CDK1, CDKL5, CENPA, CENPI, CEP55, CHMP5, CIT, CKAP2L, CLCN4, CLIC2, CMTM3, COPS4, CORO7, COX6B1, CRIP1, CSTF2, CTNNA2, CXCR3, CYSLTR1, DCAF7, DDIAS, DDIT4, DDX24, DEPDC1, DLGAP5, DNAJB9, DUSP26, DUSP5, EEF1D, EIF4E, ELAC1, EME1, EMSY, ENTPD6, EPSTI1, ESAM, ETHE1, ETV3, EXO5, EXOSC3, EXOSC8, FAM111A, FOS, FOXM1, FUT8, GAS7, GATA3, GBP4, GIT2, GOLM1, GPAT3, GPR132, GREB1, GSN, GTF2H3, HAUS1, HEXIM1, HOMER1, HOPX, HOXB7, HSD17B11, HSP90AA1, HSPA1B, HSPH1, HYLS1, IER5, IFIH1, IL6R, INO80E, INSR, IQSEC1, ITPR1, JMY, JRK, JTB, JUN, JUND, KBTBD4, KBTBD8, KIF20A, KIF23, KIF3C, KIF4A, KLF3, KLRF1, LMO4, LPIN1, LY96, MACF1, MAN1A1, MAP1LC3B, MAP2, MED27, MEIS1, MEPCE, METTL18, MIDN, MKI67, MOB3B, MTFR2, MYOF, NAGK, NCAM1, NCAPG, NCAPH, NCKAP1, NDUFB5, NFE2L2, NGRN, NLRP2, NME7, NR4A1, NR4A2, NSL1, NSMF, NUDC, OSGEPL1, P4HA2, PBX2, PDK1, PFN2, PHF19, PIK3AP1, PNRC1, PRC1, PRIM1, PRR11, PSMC5, PTCH1, PTPN18, PTTG1, PTTG1IP, RACGAP1, RALB, RANBP6, RGS1, RGS2, RGS9, RHOG, RIN3, RIOX2, RNF14, RNF144B, RNF43, RNF5, SAMD9L, SDC1, SDHAF2, SEC11C, SEL1L3, SGO1, SGO2, SLC19A2, SLC25A37, SNAPC5, SPAG5, SPC25, SPECC1, SQOR, SQSTM1, SRRM2, SSR4, STN1, STRADB, STX11, SUN1, SYTL3, TBC1D32, TBXAS1, TCEAL9, TCF4, TEDC1, TENT5C, TGFBR2, TMSB4X, TNFSF9, TPT1, TPX2, TROAP, TSPAN3, TSTD1, TTC5, TTK, TUBA1B, TUBB, TXNDC11, TXNIP, UBE2L6, USP39, VASH2, VEGFA, WASHC3, WDSUB1, WNT10A, XYLT1, ZMYM2, ZMYND8, ZNF134, ZNF17, ZNF180, ZNF227, ZNF714, ZNF791, ZNF93, ZWINT

Column: 40164_2025_729_MOESM6_ESM.csv--Table_S1_Differentially_expressed_genes_between_TP53wt_and_TP53mut_patient_samples
Genes (1311): A1BG, AAMDC, AAR2, AASDH, ABCD2, ABCD3, ABCG1, ABRACL, ACADM, ACBD4, ACP5, ACSF2, ACTL6A, ACTR8, ADAM28, ADAMTS15, ADAMTSL4, ADAR, ADGRA3, ADGRG5, ADPRM, AGK, AGO4, AGPAT2, AHDC1, AHI1, AHNAK, AHSA1, AIM2, AK6, AKAP13, ALAS1, ALCAM, AMN, ANKDD1B, ANKRD18B, ANKRD33B, ANKRD36, ANKRD36C, ANKS6, ANLN, ANP32A, ANXA1, ANXA2, ANXA5, ANXA6, AP1S1, AP3M1, APEX2, APIP, APLP2, APOBEC3B, APOBEC3F, APOF, APOL3, APOL6, APOO, APOOL, APP, APTX, AREG, ARF3, ARF5, ARF6, ARFGEF2, ARG2, ARHGAP31, ARHGAP33, ARHGAP4, ARHGAP5, ARHGAP6, ARHGEF2, ARHGEF3, ARHGEF37, ARID5A, ARIH1, ARK2N, ARL15, ARL2BP, ARL4C, ARL6, ARMC1, ARNT2, ARPC1A, ARPC3, ARRDC4, ARSB, ARSD, ASAH1, ASB1, ASF1A, ASF1B, ATF1, ATF3, ATF7, ATG10, ATG101, ATG5, ATP10D, ATP5F1C, ATP5MF, ATP5MG, ATP5MJ, ATP5PD, ATP5PF, ATP6V1A, ATP6V1E1, ATP6V1F, ATP9B, ATPSCKMT, ATRNL1, AURKA, AZGP1, B3GALNT1, B3GALNT2, B3GNT5, B4GALT7, BABAM2, BAG2, BAG3, BAG4, BANP, BAZ2B, BCAS2, BCAS3, BCCIP, BCL2L10, BCL9, BCR, BDH2, BEX4, BICD1, BIRC5, BKGD, BLOC1S3, BLZF1, BMAL2, BMP8B, BRD2, BRIX1, BRMS1L, BTBD10, BUB1, BUB1B, BUB3, C11orf58, C14orf119, C16orf54, C17orf67, C18orf54, C1orf56, C20orf96, C22orf39, C2CD5, C2orf76, C3orf70, C4orf46, C8orf76, CA13, CA5B, CACNA1A, CADM2, CALCOCO2, CALD1, CALU, CAMK2D, CARMIL1, CASP1, CASP6, CBX3, CBX4, CBX5, CCDC107, CCDC141, CCDC15, CCDC171, CCDC28B, CCDC34, CCDC51, CCDC66, CCDC80, CCDC85B, CCDC91, CCM2, CCNB1, CCNB2, CCNE2, CCP110, CCR2, CCT2, CCT5, CCT8, CD180, CD1D, CD33, CD47, CD53, CD63, CD69, CD86, CDC123, CDC20, CDC23, CDC25B, CDC25C, CDC6, CDCA8, CDHR1, CDK1, CDK11A, CDK17, CDK5RAP1, CDK7, CDKL5, CDKN1C, CEBPB, CENPA, CENPI, CENPN, CENPS, CEP126, CEP43, CEP55, CEP57L1, CFAP298, CFAP54, CFAP91, CFAP97, CFH, CGRRF1, CHAF1B, CHCHD1, CHMP5, CHODL, CHRM3, CIAO2A, CIAPIN1, CIC, CIDEB, CILK1, CIRBP, CISD1, CISH, CIT, CITED2, CKAP2L, CKLF, CKS1B, CLCN4, CLIC2, CLMP, CLP1, CMC2, CMIP, CMTM3, CNKSR1, CNN2, CNN3, CNTN1, CNTNAP1, COA3, COA4, COA6, COBLL1, COCH, COMMD1, COMMD6, COPB1, COPS4, COPS5, COQ3, COQ8A, CORO7, COX6B1, COX7B, CPAMD8, CPEB4, CPQ, CPSF1, CPSF3, CRB3, CREB5, CREM, CRIP1, CRPPA, CSNK1G3, CSTB, CSTF2, CSTPP1, CTBP1, CTNNA2, CTNS, CTR9, CTSC, CUTC, CXCL8, CXCR3, CXCR4, CYB5A, CYB5B, CYB5R3, CYLD, CYP20A1, CYP2J2, CYRIA, CYSLTR1, DAP3, DBN1, DCAF13, DCAF7, DCLK1, DCTD, DCXR, DDIAS, DDIT4, DDX1, DDX24, DDX3Y, DECR1, DEPDC1, DEPDC1B, DEPTOR, DGKZ, DHRS11, DHX30, DIAPH3, DIP2C, DIRAS2, DLD, DLGAP5, DLST, DNAAF10, DNAAF2, DNAJB9, DNAJC12, DPM1, DRAM2, DRG1, DROSHA, DST, DSTYK, DTNA, DUSP19, DUSP26, DUSP5, DUSP8, DYNC2H1, DYNLL1, DYNLT2B, DYNLT3, E2F7, EBP, ECHDC1, ECHDC2, ECHDC3, ECHS1, ECI2, EDIL3, EEF1A1, EEF1D, EEIG1, EFCAB7, EFEMP1, EGLN1, EID1, EIF2S2, EIF3B, EIF3E, EIF4E, EIF4E2, EIF4G2, EIF5, ELAC1, ELL2, ELMO1, ELOC, ELP3, ELP6, EMC1, EME1, EMSY, ENAH, ENTPD6, ENY2, EPB41L4A, EPHA6, EPSTI1, ERN1, ESAM, ESR2, ETFRF1, ETHE1, ETV3, EVI2B, EXD3, EXO5, EXOSC10, EXOSC3, EXOSC7, EXOSC8, EYA3, F2R, F8A3, FAAH2, FAM111A, FAM174B, FAM193A, FAM216A, FAM227B, FAM43A, FANCL, FAR2, FASN, FAT4, FBXO41, FBXW4, FBXW7, FBXW9, FCRL1, FCRL2, FCRLA, FGD2, FGF13, FGFR1OP2, FGFR3, FILIP1L, FMNL2, FNDC3B, FNIP1, FOS, FOXB1, FOXM1, FOXO4, FPGT, FRAT2, FRG1, FUCA1, FUT8, G3BP1, GALNT13, GAS2, GAS7, GATA3, GATAD2B, GATB, GBP2, GBP3, GBP4, GCA, GCHFR, GDPGP1, GGCX, GGH, GGT1, GIMAP8, GIT2, GK5, GLA, GLO1, GLRX, GLRX3, GLS2, GLUL, GLYCTK, GMDS, GMPR, GNAI2, GNAS, GNB5, GNG5, GNL1, GOLGA7, GOLM1, GOLPH3L, GON7, GPAT3, GPHN, GPN3, GPR132, GPRASP1, GPRASP3, GREB1, GRIA3, GRIP1, GSN, GSTA4, GTF2A2, GTF2E1, GTF2F1, GTF2H3, GTF2H5, GTF3C6, GTPBP2, H1-10, H2AC11, H2AC20, H2AC21, H2AC4, H3-3A, H4C1, H4C5, HACD3, HADHB, HAUS1, HCLS1, HDDC2, HELZ2, HEXIM1, HIC2, HIGD1A, HLA-E, HMGB1, HMGCS1, HNRNPR, HOMER1, HOOK2, HOPX, HOXB7, HPF1, HSBP1, HSD17B10, HSD17B11, HSP90AA1, HSPA1B, HSPB1, HSPE1, HSPH1, HYLS1, ID1, IER2, IER3IP1, IER5, IFI16, IFI27L2, IFIH1, IFRD2, IFT22, IFT38, IFT56, IFT57, IFT88, IGSF10, IKBIP, IL5RA, IL6R, IL6ST, ILDR1, ILF2, INO80E, INPP4B, INSR, INTS14, INTS4, INTS7, IQSEC1, IRAK1, IRF1, IRF4, ISLR, ISY1, ITGB3BP, ITPKB, ITPR1, JAM2, JMJD1C, JMY, JPT1, JRK, JTB, JUN, JUND, KANK2, KBTBD4, KBTBD8, KCNMB3, KCNQ5, KCTD10, KHDRBS2, KIAA0586, KIAA1143, KIAA1217, KIAA1549, KIF15, KIF19, KIF20A, KIF23, KIF3C, KIF4A, KIFBP, KIFC1, KIN, KLF13, KLF2, KLF3, KLHDC2, KLHL24, KLHL28, KLRF1, KMT2B, KPNA5, KRABD5, KRR1, LAMP2, LEMD2, LEMD3, LEO1, LEPROT, LGALS1, LILRB3, LIN7C, LMO4, LPIN1, LRIF1, LRIG3, LRR1, LRRC7, LSM3, LSM6, LY96, LYRM1, LYRM2, LYRM7, MACF1, MACIR, MAGEC2, MAGI2, MAN1A1, MAN1C1, MAP1A, MAP1LC3B, MAP2, MAP2K1, MAPRE2, MAT2A, MAVS, MB21D2, MBIP, MCM6, MCTS1, MDM4, ME1, MED12L, MED15, MED23, MED27, MEIS1, MELK, MEPCE, METTL18, METTL27, METTL5, METTL6, MFAP1, MFSD11, MFSD8, MGAT4A, MGLL, MGST2, MICALL1, MICOS10, MID1, MID2, MIDN, MIMS1, MKI67, MLKL, MMUT, MNAT1, MND1, MOB3B, MOK, MOSPD2, MPC2, MPHOSPH10, MPHOSPH6, MPPE1, MPV17, MRM2, MRPL13, MRPL16, MRPL18, MRPL21, MRPL22, MRPL27, MRPL3, MRPL32, MRPL36, MRPL39, MRPL42, MRPL44, MRPL45, MRPL48, MRPL50, MRPL58, MRPS14, MRPS17, MRPS23, MRPS25, MRPS27, MRPS28, MRPS9, MSANTD4, MT1X, MT2A, MTCH1, MTCH2, MTFR2, MTIF2, MXI1, MYADM, MYC, MYL5, MYL9, MYNN, MYO1B, MYO5B, MYOF, NAE1, NAGK, NAPG, NARS2, NAT14, NAV1, NAV2, NBN, NBPF26, NCAM1, NCAPG, NCAPH, NCKAP1, NCOA7, NDNF, NDST1, NDUFA12, NDUFA8, NDUFAF4, NDUFB1, NDUFB3, NDUFB5, NDUFB6, NDUFS1, NDUFV3, NECAB1, NEDD8, NEGR1, NFATC4, NFE2L2, NGRN, NID2, NIP7, NIT2, NKAPD1, NKG7, NLGN4X, NLRP2, NME7, NMNAT1, NOB1, NOL4L, NOTCH1, NOVA1, NPC1, NR1D1, NR1H3, NR4A1, NR4A2, NR4A3, NRG1, NSD2, NSL1, NSMCE3, NSMF, NUAK2, NUDC, NUDT16, NUDT21, NUDT5, NUDT6, NUF2, NUP107, NUP37, NUP85, NXT2, OASL, OGFOD1, OLA1, OSBPL6, OSGEP, OSGEPL1, OSGIN2, OSTC, OTUD1, P2RY11, P2RY8, P4HA2, PAAF1, PAG1, PALLD, PAN3, PANX1, PANX2, PAPOLG, PARK7, PARPBP, PAXX, PBK, PBX2, PBXIP1, PCCB, PCNA, PCYOX1, PDGFC, PDHB, PDHX, PDK1, PDK4, PDLIM1, PDLIM2, PEPD, PEX13, PEX3, PFDN2, PFN2, PGK1, PHAX, PHF1, PHF12, PHF19, PHLDB2, PHLPP2, PHOSPHO2, PIAS2, PIAS4, PIBF1, PIGF, PIGK, PIK3AP1, PIK3CA, PKD2L2, PKN1, PKNOX1, PKP2, PLAAT3, PLEKHA7, PLEKHB1, PLEKHB2, PLEKHG7, PLGRKT, PLK4, PLLP, PLPPR2, PMPCB, PNPLA8, PNRC1, PODXL2, POLB, POLD1, POLD4, POLL, POLR1E, POLR2G, POLR3K, POMP, POP4, POU5F2, PPHLN1, PPIL3, PPIL4, PPP1R3D, PPP3CA, PRC1, PRCD, PRDM8, PRDX2, PRDX3, PRDX6, PRICKLE1, PRICKLE2, PRIM1, PRIM2, PRKAB2, PRKACB, PRKCB, PRPF40A, PRPS1, PRPS2, PRR11, PRR3, PRRG2, PRXL2A, PSMA1, PSMA2, PSMA3, PSMA4, PSMA5, PSMA7, PSMB2, PSMB3, PSMB5, PSMB7, PSMC5, PSMD10, PSMD13, PSMD14, PSMD7, PSMG1, PTCH1, PTCH2, PTMS, PTPDC1, PTPN1, PTPN18, PTPRA, PTPRD, PTPRJ, PTPRN2, PTTG1, PTTG1IP, QRSL1, RAB11A, RAB11FIP2, RAB26, RAB28, RAB3B, RAB5A, RAB7A, RACGAP1, RAD51C, RALB, RAMAC, RAN, RANBP6, RANGAP1, RARS1, RARS2, RASD1, RASGEF1A, RASL10B, RBBP5, RBBP9, RBM4B, RBM8A, RBX1, RDH5, RELL2, RETREG1, REXO1, RFC5, RFWD3, RGPD2, RGPD5, RGS1, RGS13, RGS16, RGS2, RGS9, RHOBTB3, RHOC, RHOG, RIDA, RIMS1, RIN3, RIOX2, RMI1, RNASEL, RNF14, RNF144B, RNF34, RNF43, RNF5, RPE, RPF2, RPH3AL, RPP25, RRM2B, RSBN1L, RSU1, RTF2, RTL8A, RTN4IP1, RWDD1, RWDD2B, S100A10, SAC3D1, SAMD9L, SAMHD1, SAMSN1, SAP30, SAP30BP, SAXO2, SCAMP1, SCAMP5, SCN9A, SCUBE1, SDC1, SDHAF2, SDHAF3, SDHB, SDHD, SEC11A, SEC11C, SEC22A, SEC23IP, SEC24D, SEC61G, SEL1L3, SELPLG, SEPTIN2, SERINC1, SETBP1, SETD7, SF3A3, SF3B5, SGO1, SGO2, SHC1, SHISAL2A, SIRAL1, SKIC8, SLC10A7, SLC12A2, SLC12A9, SLC16A14, SLC16A6, SLC19A1, SLC19A2, SLC23A1, SLC25A15, SLC25A37, SLC25A44, SLC25A45, SLC26A2, SLC30A7, SLC30A9, SLC37A1, SLC38A1, SLC4A1AP, SLC8A1, SLC9A9, SLCO3A1, SLFN13, SLIT2, SMAD3, SMAP2, SMARCAL1, SMARCE1, SMC2, SMIM12, SMN2, SNAPC5, SNRNP35, SNRNP40, SNRPA1, SNRPC, SNRPD2, SNRPF, SNTB1, SNTB2, SNX18, SNX22, SOD1, SOS1, SP4, SPA17, SPAG16, SPAG5, SPARC, SPAST, SPC25, SPDYA, SPECC1, SPHK1, SPINK5, SPOCK2, SPON2, SPRY1, SQOR, SQSTM1, SRP72, SRP9, SRRM2, SSB, SSBP3, SSPN, SSR4, SSTR3, ST6GAL1, ST7L, STAP1, STAT3, STAT4, STEAP1B, STIP1, STMP1, STN1, STRADB, STX11, STYXL1, SUCLA2, SUMF2, SUMO1, SUN1, SUV39H2, SV2C, SYDE2, SYNE3, SYNJ2BP, SYPL1, SYTL3, TATDN1, TBC1D23, TBC1D32, TBXAS1, TCEAL2, TCEAL4, TCEAL8, TCEAL9, TCF4, TCF7L1, TCN2, TCTN2, TDP2, TEDC1, TENM1, TENT5C, TERF1, TEX13C, TEX9, TFB1M, TFG, TGFBR2, THAP1, THOC7, THUMPD2, THYN1, TIAL1, TIMM13, TIMM22, TIMMDC1, TIMP1, TIMP2, TIPARP, TIPRL, TK1, TLDC2, TLE1, TLR7, TM2D2, TM7SF2, TMBIM1, TMC4, TMEM126B, TMEM184C, TMEM214, TMEM250, TMEM53, TMEM64, TMEM65, TMEM70, TMEM74B, TMEM8B, TMSB4X, TMT1A, TMUB2, TNC, TNFRSF10D, TNFRSF14, TNFSF9, TNIP1, TNRC6C, TOMM22, TP53INP1, TPD52, TPM4, TPP1, TPT1, TPX2, TRAF2, TRAPPC4, TRIAP1, TRIM13, TRIM28, TRIM33, TRIM35, TRIM58, TRIP11, TRIP4, TRIT1, TRMT10A, TRMT9B, TRMU, TROAP, TSEN34, TSFM, TSG101, TSPAN3, TSPYL1, TSPYL2, TST, TSTD1, TTC5, TTC9, TTI2, TTK, TTLL7, TUBA1B, TUBB, TUBGCP5, TUT4, TWSG1, TXLNB, TXN, TXNDC11, TXNDC9, TXNIP, TYW1, UBALD2, UBB, UBE2B, UBE2K, UBE2L6, UBE2N, UBE2V2, UBE2Z, UBXN8, ULK1, UMPS, UNG, UQCC6, UQCRC2, USP10, USP13, USP20, USP39, USP54, UTP3, UVSSA, VAMP2, VAMP3, VASH2, VDAC3, VEGFA, VMA22, VPS11, VPS13D, VPS29, VPS35, VPS8, VTA1, VWA7, VWDE, WASHC3, WASHC4, WDPCP, WDR35, WDR4, WDSUB1, WNT10A, WNT5B, XKR9, XPR1, XRN1, XRRA1, XYLT1, YPEL3, YWHAE, ZBED11, ZBTB16, ZC2HC1A, ZC3H11A, ZC3H12D, ZDHHC24, ZDHHC4, ZFAND1, ZFAND2B, ZFP14, ZFP36L2, ZFYVE1, ZFYVE28, ZMYM2, ZMYND8, ZNF117, ZNF134, ZNF17, ZNF180, ZNF22, ZNF227, ZNF236, ZNF250, ZNF274, ZNF275, ZNF284, ZNF331, ZNF426, ZNF460, ZNF540, ZNF571, ZNF599, ZNF625, ZNF667, ZNF672, ZNF714, ZNF791, ZNF83, ZNF880, ZNF90, ZNF93, ZNHIT1, ZSCAN16, ZSCAN18, ZWINT
